Source: Rummagene, which extracts columns of genes from supplementary tables. Genes are given as human symbols even where the study used another organism, and not in the table's order.

Genes (5): LOX LOXL1 LOXL2 LOXL3 LOXL4
Column: DataSheet_1.docx-0-Supplementary_Table_1_Univariate_logistic_regression_analysis_of_associations_of_polymorphisms_in_LOX_family_genes_and_risk_of_IA_in_a_Chinese_population; fendo-12-642698.nxml--Gene_Genbank_accession_number
Caption: associated LOX rs10519694, LOXL1 rs3825942, and LOXL3 rs715407 polymorphisms with risk of total IA (**Table S1**)  Click here for additional data file

Paper: PMC8355735
